Paper: PMC12397236
Gene lists read by software from the paper's tables and supplementary files (Rummagene). Names were converted to human gene symbols, whatever the organism studied; row order is not kept.

Column: 41598_2025_13693_MOESM1_ESM.xlsx-Supplementary_Table_7-Frequency_of_genes_intersecting_with_enriched_gene_ontology_terms; 41598_2025_13693_MOESM1_ESM.xlsx-Supplementary_Table_7-Unnamed_1
Genes (80): CTSA, LIAS, CLDN1, LARS1, IGF1, NIPSNAP2, PCCA, GPT, SUCLG2, HNRNPDL, HADHB, COX10, PYGM, AGT, BCKDHB, SCP2, SECISBP2, UQCRC2, PDHB, HSPD1, GLYCTK, ALDH1L1, DNAJC19, TRIM69, MRPS35, MCCC1, HACD3, MTO1, ALDH1B1, DLST, FLRT3, GFM2, JUND, COX11, LDB3, CACNA1C, ECHDC3, ETFDH, CDKN1B, CRYAB, GFRA1, GJA1, KRT19, IQSEC2, ENPEP, ACSL1, HS3ST3B1, GREB1L, HADH, APC2, PTEN, DLAT, CYCS, SDHD, SPECC1L, SHROOM3, ALPK3, GLUL, THEM4, ACADM, RIDA, BDH1, ELOVL6, PEX12, ETFA, HSD11B1, MMUT, FLNA, LPIN1, TMPO, PDHX, HSD17B12, GALT, CADM1, RAD21, ZNF146, PCK2, LRPPRC, MRPL39, MCCC2
